Source: Rummagene, which extracts columns of genes from supplementary tables. Genes are given as human symbols even where the study used another organism, and not in the table's order.

Genes (21): APP, AQP11, C1QA, C4BPA, CHD2, DDX46, HELZ, HMGB3, LXN, MPZL1, MRPL13, NRP1, PNISR, PRPF40A, RARRES1, S100B, SERPINI1, SLTM, TET2, TNFRSF21, TRB
Column: fvets-09-1004237.pdf-5-symbol

Genes (25): AKR1C4, ATRX, BPTF, CXCL10, DPYSL2, EIF2AK2, GBP4, KMT2C, MAPK6, PAFAH1B2, PPP2R2B, PSMD8, RAD51AP1, RASA2, RBM5, SAFB2, SEC63, SF3B1, SPATS2L, TBL1XR1, TCERG1, TES, USP7, ZNF292, ZNF644
Column: fvets-09-1004237.pdf-5-Unnamed_1

Paper: PMC9729357
